Source: Rummagene, which extracts columns of genes from supplementary tables. Genes are given as human symbols even where the study used another organism, and not in the table's order.

Genes (5): LDHA SLC2A1 HK2 PDK1 ENO1
Column: Table3.XLS-Figure_3A-Unnamed_0; Table3.XLS-Figure_3A-Unnamed_8; Table4.XLS-Figure_4J-Unnamed_0; Table4.XLS-Figure_4J-Unnamed_9
Caption: Click here for additional data file

Paper: PMC8790562
